Gene lists read by software from the paper's tables and supplementary files (Rummagene). Names were converted to human gene symbols, whatever the organism studied; row order is not kept.

Genes (15): CXCL5 LY6G6D MID1 MFAP5 BARX2 ETV4 CLEC9A PRG2 CLEC1B ABCC3 ME1 PIGR ANGPT1 SHROOM1 NOX1
Column: 41598_2017_Article_8590.nxml--Gene_symbol
Caption: or not. These genes (highlighted with ** in Fig. 5A) are listed in Table **4**  List of upregulated genes as identified by RNA-seq in C57BL/6 WT uninfected control mice versus C57BL/6 IL-17RA KO uninfected control mice (A) and that also differentially respond upon infection in C57BL/6 WT infected mice versus C57BL/6 IL-17RA KO infected mice (B)CLEC1BKLRB1BMID1KLRB1CKLRA3ETV4CXCL5NOX1MFAP5CLEC9AME1ABCC3SHROOM1AA467197PRG2BARX2ANGPT1PIGRLY6G6D

Genes (18): TBP GUSB PER1 ANGPT4 PER3 IL17A MBL2 DEFB1 CIART C2 NOS2 PER2 DUOX2 ACTB HPRT1 DEFA3 C3 DEFA5
Column: 41598_2017_8590_MOESM2_ESM.xls-S8_primers_for_qPCR-Unnamed_0
Caption: levels of several genes in the small intestine. Samples obtained at day 7, day **1**  Table S1

Paper: PMC5561107
